Paper: PMC8542044 (part 1 of 2)
Source: Rummagene, which extracts columns of genes from supplementary tables. Genes are given as human symbols even where the study used another organism, and not in the table's order.

Column: 41419_2021_4290_MOESM3_ESM.xlsx-Table_S1-Unnamed_4
Caption: Quantitative mass spectrometry analysis was performed at indicated time points (Fig. S**1**)  Supplementary tables
Genes (2255): NFATC2IP ATXN2L UBE4B SNX3 PRRC2A MKRN2 PUS7 EVL CARMIL2 TPD52L2 FAM53C PDCD4 PALM2AKAP2 ANKRD39 SPINDOC C8orf33 HIRIP3 USP1 SAC3D1 MTDH RNF123 SMARCC2 ACAP1 SLC39A7 NFRKB IFNK CDK13 SYNRG DDX54 AP3D1 TASOR2 EPB41L2 PHETA1 CDV3 SNRK CNOT2 SAP30 KRR1 DYRK2 DAXX NT5C VCP SLC12A2 IKZF1 GARRE1 CDK17 LSM14A IFI16 DNPH1 CNDP2 BACC1 CFL1 CRTC3 SMC6 TCF12 TRPM7 ZMYND8 CMIP PRKAG2 CCT6A LIMA1 PTGES3 URI1 DCAF8 EHBP1L1 PLCG1 MPHOSPH9 WDR37 JUN SAPCD2 ZC3H14 SFMBT1 VPS13D NEK4 RPL12 YBX1 EPS15L1 FOXO4 SNTB2 DCAF5 ZFAND5 APC EIF4ENIF1 HMGXB4 NACA MECP2 ARHGDIB CXorf38 BCL11A RPL13 RAP1GAP KLC1 MELK ANP32A ARHGAP4 UNC13D STK10 ZGRF1 PDLIM5 SUGT1 FRYL NOPCHAP1 BCL2L12 YAF2 WDR36 SETDB1 PICALM RAB3IP SLU7 STT3B NELFA PHACTR4 ARAP1 FHIP1B KPNA3 DNAJA1 WDR70 TRIM11 GATA3 GRHL2 SPECC1 XPO1 SHKBP1 PTBP3 ZNF142 ZFP36L2 PFKP AAAS FHOD1 SPN TXNRD3 ISL2 HDAC7 PGAM1 CORO7 TMOD3 FYB1 DBN1 ZYX CCAR2 KIF20B CLASRP APIP KANSL1 PABPC3 ASF1B CCDC61 RBM27 KMT2D EIF2S2 NAP1L4 WDR77 ANKRD27 EIF3A CSDE1 STK17A SIK3 CCNH WDR7 SLC20A2 COIL USP47 NUFIP1 TOMM70 CST5 HP1BP3 ZNF280D ERCC5 FAM193A CEP76 LYSMD2 PI4K2B BAZ1B HECTD1 GTF3C1 RALBP1 ABLIM1 ZC3HC1 RPS3 DENND6A RNF19A POLR2A NIBAN1 TRMT1L PPIP5K2 MARCKSL1 CAMSAP2 POU3F2 PRRC2C HDGFL2 PPP1R12A ELAVL1 ZNF672 SLF2 PEX5L RAMAC CHD1 ILF3 DIP2B KPNA2 STIM1 FRMPD1 ABI1 SPEN DST RRP12 MCM3 PPIP5K1 TOP2B WDR24 HMGN5 EXOSC1 CDC16 PRR12 LIPE SLK MIEF1 AFF4 ARVCF CHEK1 NKAP METTL3 TOM1L1 PRPF6 RIF1 SRSF11 PARN ARPP21 SIRT1 NEDD4L TOMM22 ATXN1L SIRT6 TMSB4X CYB5B HNRNPA1 SF3B1 NAF1 MRGBP SUV39H1 ZBED4 TRIP12 LSM11 DDX17 DEPDC5 GPN1 AHNAK CAPN7 C12orf43 NF1 RNASEH2A SPTAN1 DNAJC5 XPO6 KIF14 TLE3 NCOR2 SAAL1 RPP38 NDRG2 AKNA TJP2 CBL PRKCD OGA CTTN TSC2 SSR1 ANKRD17 ARHGAP15 MAP7 LMNB1 MCM4 SIPA1L2 RAB7A PHF2 ITSN2 HSPBP1 TRIP11 NUP160 FTSJ3 FOXK2 RPS14 ECT2 CXXC1 PPP6R2 ARHGEF2 SGO1 TAF4 DNMT1 TANC2 RAD18 PPIG PRPSAP2 NRBP1 SETD1B PRKCG SAP130 PTPN2 FMNL1 TFRC NOSIP EEF1D DDX5 H4C1 CASP8AP2 MYO1G PHF8 UBXN1 METTL14 CUL9 NEK9 ACAP2 PNPLA2 CAT CDC23 RCOR2 AKAP13 GPALPP1 BRIP1 NECAP2 TAF12 EME1 XRCC1 SLC67A2 PSMD1 SHCBP1 FAT1 TP53BP1 COG4 NCAPH2 ARAF FLNA LIMD2 RACGAP1 DCLRE1C CTDP1 ANKRD50 AP1AR TRIM33 NTHL1 BRF1 SLC25A46 RAE1 PSME2 SNIP1 USP7 MPRIP ASMTL LIN37 TOP1 CRK BATF3 SGO2 LIME1 RSRC2 SIX6 GTPBP1 SMG5 SAMD8 YRDC HSP90AA1 MARK2 SIPA1L3 KNL1 GTF3C4 SSB LSG1 PAPOLA RPL31 TBC1D4 BCKDHA CHD4 PDCD6IP MSH6 MAPK3 PATL1 PDLIM2 IGF2BP1 PDXDC1 REEP3 SYNJ2 OCIAD1 RANBP9 SERBP1 ARID1B CDCA8 CEP152 SRSF8 JAKMIP1 RAB8A PFDN5 GIGYF2 STXBP5 NRF1 PAXBP1 VRK3 DMD EDC3 HGH1 SRPK2 FBXL19 ITK DR1 BAD DHX16 SON PPP4R2 HIRA KDM1A LEMD3 MATR3 AFF3 GMIP ARHGAP30 PSMF1 BAG3 ZBTB7A WDR3 TBC1D15 PHF12 NCOA7 EIF4G3 NFATC2 FMNL2 BOP1 FNBP1 MSANTD2 MYH10 CCDC88C IFT54 ATF7 ATP11B TSC1 BRD2 YTHDF2 CENPB MOV10L1 ZNF217 PCM1 LARP1 RPLP2 C11orf96 CD2BP2 PIMREG PDZD8 RPL18 NMT1 RAI1 THOC1 H1-5 PIKFYVE NCK1 RGS14 SPATA13 ZNF521 KIAA0930 MAP4K4 UCK1 METAP2 MVD MAP7D1 LEMD2 DHX29 RPAP2 MAP3K21 CRTC1 DSN1 ZNRF1 EIF4EBP3 HSPB1 ELAC2 PKN2 MAPKBP1 SAFB2 CREB1 DDX39B FNBP4 HELZ RICTOR TCF7 MARCKS STUB1 RAP1GAP2 ZNF710 MED24 TULP4 PGM2 BET1 ARHGEF26 DDX42 FGD3 DIDO1 OSBPL8 RABEP1 TBC1D10B TMC6 BACH2 THRAP3 OSBPL11 PTK2B ABR TBC1D10C PSMC3 CIC ZC3H18 HAT1 HNRNPC BTF3 ARHGEF7 NCKAP5L ARFGAP3 SEC16A GTSE1 ZBTB44 BEND5 WEE1 ZC3H4 PTS TMEM201 TCOF1 NCOA5 MMACHC MAGED2 PTPN22 VIPAS39 LSM2 PDHA1 SCAF11 NAA30 RER1 NCBP3 DSCC1 ENPP1 GFPT1 SRRM1 CCNB2 RAPGEF5 KIF21B POLD3 SP110 MYO1H YLPM1 BRD3 ZNF326 DFFA BICD2 HMGCS1 PANK2 TCF20 KDM3A RASGRP2 CDCA2 EIF3G WDR33 TRIM28 RPRD1B SNW1 MYCBP2 FAM117B KPNA6 CYLD EPB41L4A INCENP DLGAP4 DBP ZHX3 RTN4 RBMX KDM2B SCAPER CCNE1 IK GABARAPL2 TOP2A PTPN23 ZNF687 SGTA SMARCA2 ANKRA2 DENND4A HDAC9 ARHGAP17 CIMAP1C HMGCR ARID1A TARS1 SLIRP SF3B2 INTS10 SF3A1 FLYWCH2 DVL1 RB1 DENND1A SLAIN2 ZNHIT6 RABGAP1 ORAI2 CNOT4 MBD1 MCM2 PCNP RPH3A TLK2 ZNF800 TALDO1 UFD1 RBM15B SFSWAP BRD1 PRKAR2A WIPF1 CLN3 HCLS1 SLC4A2 LIG3 ARFIP1 POLR3D PDCD1 KCTD12 SPAG7 SPICE1 PPAN ATXN7L3B EPB41L5 PCYT1A ARHGAP35 UFL1 SH3PXD2A TUSC2 DDI2 EI24 SENP7 CLGN RBM33 RBM17 NCAPD2 JUNB C9orf40 ARHGEF18 SRSF9 NKTR ALS2 PARG DROSHA IQGAP2 ACIN1 EIF1 NUP93 STRN3 PPIL4 ZFP92 PRKAA1 MICALL1 RANBP3 CLASP1 SUZ12 EIF5 DOCK10 KIF5A TGIF1 NUFIP2 VGLL4 OTUD5 RNASEH1 MRTO4 UBA1 SRRT KIFC1 YDJC TBC1D1 SOD1 NUP50 PSEN1 ETV3 WIPI2 AGFG1 RPL23A KMT2B ARFGAP2 CDK16 GRK2 CLASP2 ZNF655 NPM1 TAF3 ESS2 CXCR4 UBR1 NDRG1 RMDN3 ATF7IP MGA SRFBP1 SORBS2 RPL18A ILRUN WIZ STK3 DBF4 NUP155 UCKL1 PTBP1 PANK1 PSRC1 NOP58 CGN WDR48 TKT PLEKHG4 SMNDC1 VDAC1 WDR44 INTS9 TIMELESS LMO7 METTL16 SMC4 PRKAR2B PRKCA SMG9 NOL8 MAST2 NOL9 DDX39A EP400 MPHOSPH8 FERMT3 POLDIP2 MAST3 PCIF1 IWS1 MAGED1 KAT7 TXLNG UTP3 MFAP1 IARS1 FCHO1 MINK1 AATF RUSC2 ARID4B MACROH2A1 ACAP3 RASGRP1 STRIP1 HACD3 GSE1 SZRD1 UNG GAS2L1 USO1 PBK IKBKB TRIP6 JMY MIDEAS JADE3 RPS7 DIS3L2 NCOA1 UBAP2L SLC4A10 RBMX2 SH3BP1 SLA PHF6 SKP2 SRF TICRR NUMB ZNF740 OXSR1 APPL1 ZNHIT3 SLC26A6 INTS12 PPP1R14B ZEB1 SMAD2 HDAC1 ZNRD2 USP15 PLEKHF2 SH3RF1 ADAM10 SCYL1 PPFIA3 SCAF4 AFDN NSFL1C C2CD3 SCFD1 POLDIP3 MAP7D3 TSLIG2 PAK2 SETD2 ELF4 PSIP1 TBC1D5 TMEM87A BMS1 DHX9 STK38 EIPR1 HDGF EPRS1 ROBO1 HSD17B4 PSMD11 ARHGDIA NONO EEF1G SPAST ZNF444 RALGPS2 ZDHHC18 N4BP1 MSN EBAG9 RPGR ARHGAP11A BET1L PLEKHA7 RABL6 RPL28 DPH7 REPS1 GCN1 RLIM PNKP MPLKIP UBN2 ZFC3H1 KLHDC4 GPATCH1 RBM12B PPA2 PPHLN1 USP10 BCL11B ATAD2 PRAG1 NPAT PUM2 EIF4A3 ATAD2B ZC3H11A CCP110 ZNF84 TTLL12 FAAP100 EVI2B ADD3 MIS18BP1 YEATS2 FLII API5 TACC1 MTFR1L ABL1 ATXN7L2 KHNYN PRPF40B BICRAL E2F8 DBNL GCFC2 IQSEC1 MIA3 ARHGAP1 SNAP23 ZC3H8 SIN3A CDYL SUPT6H ESCO2 PLK1 HEXIM2 LEO1 EEF1AKMT1 LIN9 SURF6 CDK7 DYNC1H1 ARFGEF3 SAXO6 CASKIN2 YJU2B TAF9B OTUD4 BORA BCLAF1 BAIAP2 HNRNPH3 TBC1D24 TMCC1 CENPC SFPQ PSMC4 ARFGEF2 WDR12 DLG1 JAG2 EIF5B BAZ1A CDCA7 EIF2B5 HNRNPR MICAL3 NDRG3 NDUFAF2 FTH1 CFI MEX3C PSMA2 KHSRP MAP4 ADGRG4 PRKD3 DTX2 CEP170B DPF2 ESYT2 TSSC4 KIF22 F11R PI4KB ZFYVE19 CSTF3 NCAPH UBR4 HIVEP1 BRF2 PTPRE AKAP1 PRKAB1 AMOTL1 SETX RSL1D1 SEC22B ID3 GRAMD4 PAXX STIM2 NEIL1 NOL12 POU2F1 DMXL1 PHLDB3 SDE2 RBM26 TNIK SUN2 ACD CASP7 DTX3L MAPRE3 BIN1 PPP1R35 SSBP4 NFX1 HBS1L NCOA3 VAMP4 CCNYL1 DAP BRD8 NISCH WRNIP1 USP42 NFIL3 GPRIN1 PFKFB2 PRKCQ BPTF EFNB3 CCDC12 RNF4 SDAD1 HAUS6 CCDC137 TUT1 PPP6R3 SHTN1 ANKZF1 TBC1D2B PKMYT1 ATF2 EIF3J PGM2L1 TGS1 ZNF280C ARK2N SMARCAD1 PRKCI HNRNPUL1 RCC1 GNL3L SMN1 STAU2 MAP3K7 RSBN1L DMAP1 RPUSD2 PDE4A TMC8 RBM12 MAP1A KMT2A CHD3 HDLBP DNM1L RBM14 NADK ARHGAP9 SLC35H1 RBM23 MBIP INPP4A ABRAXAS1 RRM2 ARID3A HSPA4 TARBP2 ANAPC1 FAM161A ANLN AVL9 AKAP11 RANBP1 PPFIBP1 CEP135 UNC45A SRP72 NEK7 STK11IP SNRNP70 HSP90AB1 USP36 PIP4P1 VASH2 DIAPH1 AHCTF1 TBC1D22A MTA2 CAMKK1 DPYSL2 CBX8 PTPRCAP ZRSR2 HELLS RPL15 WRAP53 LUC7L2 TFIP11 FOXN3 AKAP17A FXR2 BRIX1 ITGA4 EHBP1 EML4 SMG7 FUNDC2 TP53RK CDK12 NUP214 PHC3 RERE RETREG2 MAPK1 CHLSN ADSL BRAT1 RPL29 ILKAP WAPL PITPNM2 ANKRD11 RMDN2 PCLAF SCAF1 LMNB2 SMARCC1 PHIP RIC8A NAB2 NUP188 KBTBD11 POLR1G PGK1 ZNF512B NAP1L1 RBM39 NARS1 GOLGA4 LIN54 RPL17 HNRNPUL2 DCAF12 HSPA14 DNAJB6 BCL9L THEMIS PRRC2B TPD52 PSTPIP1 PGRMC1 XRN1 MTA3 CENPA RIPOR2 JPT1 ABCF1 PRKD2 MBP ALDOA KATNB1 CHMP2B DDX24 KDM2A TRIM25 CTNNBL1 CHMP3 RIOK2 SUB1 DDX55 NR2E3 ABL2 PRKRA LRCH4 SRCAP LARP7 KIF18A BABAM1 WNK1 CNNM3 KNOP1 CAP1 NCAPG RNASEH2C MKI67 FKBP3 SLC29A1 RANBP2 PLEC TRAF2 ERC1 KMT2E TMX2 ZRANB2 CENPV CDK9 TTC4 MYSM1 CHERP SP2 CNOT1 PTPN4 KIAA1143 EIF4EBP2 PROSER2 H1-2 UBR5 ARAP2 BUB1B REEP2 ADAR TRPV2 DOCK11 ZNF507 PRKCB MAP4K1 CDCA7L TBC1D22B DDX10 RPL4 SQSTM1 GMPS KHDRBS1 PPP2R5D BCL9 MED16 ZAN ARL6IP4 TOMM34 PRKAB2 MAST4 TBC1D10A IRF2BP2 SRSF3 GAPDH CBFA2T3 CHORDC1 LRWD1 TFDP1 MIOS DEPDC1B IGF2R PSMA3 ATXN2 HERPUD1 TPR EIF2B4 EZH2 DAB2 ZNF830 PAGR1 SYMPK PPP1CA MDN1 CLSPN RTTN DDX21 PPP1R12C CDC42BPG DOCK2 SH2D5 HTATSF1 NIPBL SMARCA4 RNF20 PHLDB2 RPP30 MFF ARFGAP1 TAB1 SAP30BP UNC5D HSPD1 MADD MAD1L1 NUP42 CCNL2 EIF4B TMX1 LRRFIP2 GPATCH2L ZNF148 MTOR ZNF639 IVNS1ABP CEP131 SLC4A1AP TLK1 CAPN14 CHAMP1 RREB1 SCLY BOD1L1 TBC1D9B SIT1 PHRF1 DKC1 CDAN1 NACC1 PPP1CB VPS51 NOL7 RCSD1 RBM6 DYNC1LI1 PTOV1 IKBKG MNAT1 PPP1R10 EIF2A FAM53B TDRD3 GIT1 VIRMA NRXN1 CTR9 MCRIP1 PARD3 TAF6 SEC61B HSPA8 LASP1 PBX2 RAB11FIP5 TUBGCP3 PRCC NOC3L VIM LYSMD1 HDAC2 ZBTB21 LIN52 FOXJ3 ASF1A FARP2 CCT8 CTNNAL1 FBRSL1 HMCES KAT6A ZC3H7B TIAM1 BBX BLM AGPS RBM7 TNRC18 RALGAPA1 NEDD1 EIF3F UTP11 PTPN1 GLCCI1 SUMO1 SLC12A7 CAMSAP1 ATP13A3 PRPSAP1 DDB2 OSBPL3 SP3 SP100 CARD11 CDK5RAP2 BCL7B TEPSIN HDAC4 MCMBP FANCE DPM1 MLH1 MAF1 MTSS2 CC2D1A CRAMP1 POGZ REEP4 SUPT5H TOR1AIP1 SPTBN1 TFEB SLCO3A1 DCAF1 POLM RNF213 C1orf52 LMNA DDX1 RAB33A KDM4A PHKA1 CSNK1E NUP98 CBFA2T2 RASSF1 KIF1C SMPD4 ZNF385C CPSF1 FANCI WAC PRKAR1B ANKHD1 N4BP2 TRIM41 MAP3K20 HCFC1 FAAP20 PSMA5 LCP1 SLC35F6 RAVER1 FAM234B EEF2 SATB1 PLEKHA2 C19orf47 CROCC ZZZ3 TOP3A AKT1S1 TTC33 EPS15 ARID2 NECTIN1 RNPEP CPAP MTMR4 DDX46 ACLY DENND4C SBNO1 CIZ1 PACSIN2 TFPT GAS7 NUP35 PHF23 ARHGAP19 CARS1 PDS5B RPTOR RING1 KIF5B SNTB1 XPO4 PHF3 HSF1 IFFO1 FRMPD4 KIF20A CENPT BAG6 MOV10 EFR3A CLTA CHMP7 DMXL2 OSBPL1A AMPD2 VDAC2 RRP1B MACF1 BRAF CSTPP1 MLLT1 MLXIP TMF1 VPS50 MED8 PRPF38B ACKR3 PEX1 ATG2B IL32 IMPDH2 NRDC CDK11B CTNNB1 PKN1 DHX8 BORCS7 CPSF6 IBTK TAOK3 PRR11 RBM10 CHAF1A MUS81 MARF1 C9orf78 SORBS3 CAPG AKIRIN1 AP1M1 NSUN2 ALYREF PAK1 PXN LAT ZFYVE26 PRKAR1A MAP3K4 CIAPIN1 MYC PPM1H SH3BP5L POC1B MACIR MCM6 MTMR14 CHTF18 NUP210 MYH9 SYK CCDC6 EIF4G1 ENSA ZNF460 MASTL YBX3 KIF23 HABP4 RAN MED26 SYN1 R3HDM1 CCNL1 U2AF2 MIER3 TP53BP2 SRC NUP205 MIA2 SETMAR TENM3 MAPK1IP1L RECQL5 TERF2 XRN2 RPL32 RRP15 LAP3 PURB DSTN PCBP2 GATAD2A PDS5A GRB10 MYB CCDC43 TNRC6B MEF2A SOX15 CTPS1 MVB12B DTL MTBP PLEKHA3 RPRD2 CEBPZ PDE12 TLE4 SLAIN1 MARK3 ZNF106 RAD9A NOTCH2 CAMLG CKAP5 PRC1 ZKSCAN1 NBN PYGO2 TGIF2 ZFP91 NHERF1 CCDC28B MPHOSPH10 NUP153 CWF19L2 MAPRE1 CASC3 PDCL3 CDT1 CDC6 KLF16 SRSF2 RPS6 NUP107 PTPN7 CEP170 RNF113A SUDS3 CHD8 PWP1 FASN SP1 MAST1 SNX2 RBM5 NCOR1 NF2 SUGP1 PCBP1 BYSL H1-10 CCM2 RAF1 HSPH1 JMJD1C RASAL3 CARHSP1 ZBTB17 LRRC47 GON4L EIF3B WDR26 CKS1B TRAFD1 LIMK2 CEP55 SH3RF3 SCML2 C7orf25 SCAMP3 ORC2 GTF2B AP3B1 PABIR1 NIFK CERT1 C1orf35 PTMA TPX2 RPS6KB1 PTPN6 RCOR1 POLR3E KPNA4 HNRNPF PA2G4 CDC42BPB POM121 PSMD2 AAK1 LAMTOR1 RPA1 CSPP1 KIF4A BRPF1 OTUD3 GTF3C2 UMPS PCF11 KLC3 ZFR RRAS2 TBC1D25 KCNAB2 COPB2 MAT2B NANS RPAP1 H1-4 RBBP6 FYTTD1 DOK4 KTN1 H3-4 TACC3 EPN1 CDS2 STMN1 CEP295 ZNF609 EFTUD2 HMGA1 ZCCHC8 NASP ZDHHC8 LRFN4 CD2AP FKBP15 HNRNPM NUSAP1 POC5 CCDC86 RUNX1 NUF2 RBL2 DCP1B SKA3 R3HDM2 MTMR3 RAPGEF6 EAF1 ARGLU1 PDIA6 RPL14 MEPCE DDX47 MAP2K7 SRSF1 LEF1 TRMT61A BAP1 EML3 DGCR8 M6PR ADNP NSMCE3 SHMT2 CKAP2 SAMD1 LRRFIP1 PAK4 PRKDC ZMYM4 PACS1 SRSF6 MED1 SSRP1 UIMC1 ALKBH5 PDCD5 WDR62 UNK HNRNPA2B1 ZNF316 OBI1 FOXK1 SHPRH UBL7 PLEKHO1 PFN1 IKZF2 NBEAL2 BRCA2 NOC2L MAPKAPK5 ANAPC2 EXOC1 GBF1 CPSF7 NCBP2 AKIRIN2 WDR75 KCNH2 RPSA CDK6 ARMC1 NCAPD3 SMC5 KANK2 LARP4B USP20 ANAPC4 TSC22D4 HERC2 IL16 LIG1 FAF1 PHF10 MEF2D ATAD5 PLEKHG2 HJURP SLC9A1 DDX20 TAOK1 MYBBP1A SCNM1 HLA-A KRI1 TRIM24 SPHK2 PABIR2 AKR7A2 RNPC3 TP53I11 RNF214 ABI3 IRS2 PKP4 CDR2L CCNY TENT2 RIPK1 SRP68 SLTM ALMS1 PAICS LCORL PEAK1 TRA2B ARHGAP5 MCPH1 NOB1 CAMK1D PPFIA1 EOMES PIP5K1A DSG2 RIPK3 MAP3K2 IGF2BP3 SRGAP3 EEF1B2 PGM1 SART1 PPP1R18 RAB11FIP1 DDX51 PAK6 PTDSS1 PLCL2 NAA10 MAPT MOCS2 TAF9 RPL21 VPS26B RPL27A UBE2O RPS15 NSRP1 PNISR AMBRA1 ANO6 ANP32B NUP88 SLBP CREM FBXO46 LUC7L POLA2 STAG1 YJU2 G3BP1 MYO9B VPS4A TK1 GIT2 SND1 SH3KBP1 UBE2S CUL4A INTS1 ACTL6A CLNS1A EEPD1 MAP4K5 GTF2I SYAP1 ATRX PABPN1 USP9Y RRAGC FBRS PRPF4 BUB1 CIRSR CNNM1 KCTD2 RBBP8 NELFB GNL1 WDTC1 HARS2 MAPK14 CNOT12 NUMA1 ANKS1A RPS6KA1 EHMT2 ZDHHC5 AEBP2 SGPP1 PEA15 SLC4A7 PRP4K RPS9 SNRNP200 AUTS2 EEF1AKMT2 RETREG3 CCDC88A ACACA NFKB1 MLF2 CDK11A OSBP HNRNPD TOPORS STAT3 APBB1IP USP39 MED13L NEK6 RBM4 MSANTD3 MON1A POP1 BMP2K URB1 CENPU PIAS1 SAFB SRSF7 GPATCH8 NAB1 HPS3 U2SURP MTA1 RAD23B RBM8A AGAP2 KLC2 MPP1 MYEF2 LIMCH1 CHD7 CDK1 ANKLE2 DDX3X IRF2BPL MTCL2 DOT1L TERF1 HUWE1 NOP2 PUM1 CAD ZNF362 NUCKS1 RTN3 PDLIM1 TCP1 NKD2 THUMPD1 SMG6 ADD1 MDC1 ITFG2 GSK3B DCAF10 ATP2B4 PBRM1 ARHGEF16 FAM76B ARHGEF6 TMPO RPS27 KIF1B NEK1 TRIM56 BCR RFX7 USP8 ADD2 CTTNBP2NL MAVS TTF1 BUD13 CLK3 WBP11 FN1 PPP1R13L ATAT1 PDAP1 HMGB1 RFC1 ERBIN BRD4 CCDC97 TASOR ALDH7A1 STIP1 ZNF638 RANGAP1 OSBPL7 OGFR DGCR2 THOC5 YAP1 JUND RBL1 WDR46 HTT CENPF NOP56 OSTM1 UPF3B UBN1 ETV6 TERF2IP MED12 PPP1R7 WDR43 RBM25 SKIC2 FBXO42 EXOSC9 ARPC1B RPS6KA3 MIIP DCP1A RB1CC1 CEP43 ZNF335 ISCU RFX1 PNPLA6 ZCRB1 LARP4 STARD3NL KDM1B KDM5A ROBO3 CEP72 RAD54L2 HERC1 ZNRF2 SPAG9 JPH1 USP24 RRP7A ZNF318 MICAL1 PELI2 NUP133 SRSF10 TTK ZNF644 GPKOW CEP192 VPS13C HSPA6 PLEKHA5 REXO4 LCP2 SNX17 TROAP RSF1 GRIPAP1 MLLT3 SCRIB SF1 DNTTIP2 GTF3C3 ERCC6L CSNK2B FAM117A KIDINS220 SEC31A ZNF574 XPC STAU1 MTCL1 YTHDC1 TXLNA BLOC1S3 NUDC ATAD1 TPI1 UBASH3A FLI1 LPXN COPS7B ANKRD28 TFAP4 SNX15 EIF4G2 KIF2A SEC23IP MCM7 SRRM2 MZT2B ZFP62 FIP1L1 BAHD1 ZMYM2 HNRNPK KIF11 ARFGEF1 IRS1 ERH TRA2A UTP14A DDX41 ZC3H13 ESYT1 NFYA MYO18A CANX UBE2J1 LIMD1 SSH2 RLF CEP350 PRPF38A RBM15 POLD2 LUZP1 XRCC5 PJA2 SOBP STK11 MCRS1 BRCA1 TRAF3IP3 RPL24 HNRNPU MAP2K2 NCKIPSD CAMSAP3 KCTD5 MCRIP2 EDC4 COASY EMD EDF1 AFF1 EFHD2 PRPF3 LCOR KANSL2 MORC2 C2CD5 SNAPIN CTNNA1 TOX4 TFAM NMD3 EXOC2 GPS1 ICE1 PJA1 TJAP1 WDR20 ANKRD12 NELFE SDK1 PQBP1 POP7 WDCP ELMO1 SASH3 WDHD1 CDR2 SENP1 PRR5 RHBDD2 KLC4 LDHA BRD9 JADE1 SIPA1L1 TONSL CDC37 TCF3 RIOK1 ATRIP PIEZO1 RALY CCNK ADCY2 SEC24B PTDSS2 RNMT RPS2 HNRNPA3 PEBP1 PPP6R1 RBM34 TAL1 NOP14 NGDN CDC20 ITPRID2 EIF4EBP1 NOLC1 GAPVD1 EIF4H MED27 ESF1 SLC38A1 CDCA3 CYBRD1 LATS1 SURF2 H1-3 ELL ANXA1 RGS3 NCBP1 BCOR ARPC5L MCM3AP CLINT1 MED14 TOM1 NKX2-1 EEF2K ZNF592 DEF6 EIF3E RFFL MAPKAP1 INTS8 CPD G3BP2 DNAJC21 COPA DYNC1LI2 ARID3B GATAD2B TOE1 PKM TCEA1 ARHGEF11 PHF14 TNFAIP3 ERF TMEM131 SEMA4B NUCLEOLIN STK26 IRF2BP1 PNN YTHDC2 PTPRC SMARCA5 ZNF575 ETS1 CNKSR2 POLA1 MSL2 RABGGTB ULK1 MAP1S TAGLN2 STK39 PI4K2A PML PARP14 PLEKHA1 MIER2 GIGYF1 CAAP1 ACTR8 RRP8 DHX34 POLR1F CDC25B ZC3HAV1 ZNF428 RAB11FIP2 PSD4 THOC2 ORC6 PTPRU FXR1 UTP18 RAPGEF1 MMGT1 RUBCN RNPS1 AFAP1 SENP3 CDC5L FBXO21 ELF1 APEH CHAF1B PPP4R3A CRTC2 SKI TRMT1 FNTB RALGAPB CEP250 CCT2 NOM1 PEX19 ARHGAP45 PPP1R13B EPB41 CDCA5 GOLGB1 GPATCH4 DOCK7 HMG20A

Column: 41419_2021_4290_MOESM3_ESM.xlsx-Table_S4-Unnamed_6
Caption: Quantitative mass spectrometry analysis was performed at indicated time points (Fig. S**1**)  Supplementary tables
Genes (1122): DDX5 LPCAT1 PPME1 HPRT1 SKIC8 AGL SLFN11 CDK5 RUVBL2 MAPRE2 TXNRD1 SEC23A PMM2 U2AF1 NEK9 TPP2 GCN1 RPL4 RELA MSH2 G6PD PPA1 RPL7A FSCN1 ADAR ASPG ASS1 P4HB NCAPD2 KARS1 NPM3 ANP32E PGM1 EIF4A2 PXN ILF3 RPL23A SUMO1 RRM1 EIF4E GMPS TAGLN2 ACADM STK38 MTCH2 CCAR2 TBL3 UBR4 RHOT2 PCBP1 EEF1G UBA1 RPS3A CYB5R3 FERMT2 TUBGCP6 AP3D1 ARRB2 CAND1 PPP4R1 DNAH1 CWF19L1 EIF3B LIG1 HNRNPU PPM1B POLR1C METAP2 H4C1 EIF3G GRWD1 MRI1 EIF3D EPB41L2 ANAPC7 LRCH2 TP53 MYO1B SNRPD1 STT3A MIF KRT18 SEC22B ARPC1B ETHE1 DDAH1 PRPS2 U2SURP GFPT1 IRS4 COXFA4 EIF3E HAUS5 ACOT7 GMPPB AP2A2 HNRNPK BUB3 GNB1 NXF1 RPS12 PRPF8 TIMM50 ALDH6A1 HSPA14 TRIP6 USP48 CDO1 RPS5 PSPC1 SMC3 SNRPD2 SERPINB6 HAUS6 SMARCB1 ALDH5A1 DHX16 AP1G1 LARS1 TES FLNA ACAD9 ESYT2 DSP PES1 PGAM5 ATAD3A PRPF6 GNAS SLC25A3 SNX27 ATAD1 MYCBP SLC1A5 KPNA4 XPNPEP1 HSP90AA1 RBX1 HSPA5 ELOC MAP3K7 PMPCB YWHAH DFFA SPIRE2 FCRL2 ECHS1 ACTR1B TRABD TAF4 FARSA PDCD2L KCMF1 ZC3H11A PHGDH TUBB4A CHAMP1 AFG3L2 DPYSL2 STUB1 NPEPPS MCM3 RBM10 FECH EIF3A RPLP1 RPS11 SUGT1 THOC6 CCDC22 RNF20 PKP2 TMED10 RIOK1 VKORC1 RAB7A PPM1G CSK FUS NSUN2 NUP155 AAAS DBNL TUFM EIF4B FHL1 SRP14 APPL1 YARS2 MYG1 TRIP13 RIC8A ARPC4 HDHD2 MCM4 CSDE1 DCTN5 NCBP2 DBN1 LRRC1 NOC2L C1QA EIF2B5 CORO1C KLC1 RAE1 SCO1 MYO1C DIS3 RAP2C INTS11 DDX39A IMMT COX5B MRPS27 RAB3GAP2 RPL3 RPL27A COPS2 SSRP1 FGB LPP ILK TMEM33 CSE1L SLC25A11 AP2S1 MCM7 PKN1 STK38L SDHB NARS1 ATP5ME SRM RPL19 HSPBP1 SFPQ PSMG1 YWHAZ PSMD7 RPL27 SRPRB CDC73 NAMPT ARL8B TOMM20 DNAJC7 POLD1 TUBB2B EEA1 ARPC1A UPF1 PFAS ARCN1 PSIP1 MAPRE1 RUVBL1 DAZAP1 IDH3G PPP3R2 RPN2 PYGB NUBP1 RPS27 RPLP2 CMBL ARL6IP4 RABGGTA RPL5 INF2 HADHB ARPC3 TAMM41 AGPS GLRX3 CCT4 ATP5F1C ELAC2 FKBP4 RARS2 TSLIG3B TRMT1 SRRT GMDS CUL1 STK26 PRUNE1 KPNA1 IRF2BP1 L2HGDH USP9X LIMA1 RANGAP1 NDUFS1 CFL1 UBR5 UFL1 RPL18A ACTR1A OXSR1 IPO8 SRP54 HACD3 PGM3 NELFB PPP4C MCM5 EIF4G2 TOMM22 PSMC5 BSG COL1A1 ATIC RCN2 DCTN4 RPL13 TIMM44 EEF1B2 ABHD14B RPL12 TRMT112 BCCIP THOC3 SMS THOC5 PA2G4 RNF114 VPS13A GPS1 DARS2 GNPNAT1 GPD1L XPOT RPS15 RFC4 CZIB IDE IARS2 SLC25A6 OBSCN AIMP1 RPL10A NUP93 CDC37 CALU STAM RFC2 GATD3 RPL21 CBR3 NAP1L1 CTNND1 MYCBP2 PSMD3 BCKDK MRPS14 PTGES3 LAP3 APRT AKR1A1 PPIH ACADSB DCAF7 PPP6C SMC1A AP3B1 DDI2 IPO9 RPS24 SPART PCK2 ACP1 TBCE CSRP2 PFKL AK4 VCP MMS19 CBX5 NFS1 CBFB PYCR2 KIF5B TRIM65 GART FDPS HNRNPL CCDC93 AMPD2 FABP5 SENP3 PSMA4 PPP1R8 COPA CIAO2B CARS2 AURKB RTRAF CYFIP1 HSPA1A ACLY ITPA KPNB1 PDLIM5 MLLT11 DCLK1 POLR2B PPP1CA PPIA RPS13 NKIRAS2 TBCB DTYMK NCAPG CAPN2 CARM1 ABLIM3 MYH10 ACTR3 COA3 ALDH18A1 GEMIN4 PDS5A PPP5C BRCC3 HNRNPDL COPG2 TECR WARS1 CCT3 YWHAG ARIH2 RBM39 STAT1 GTF2I TMPO PRPS1 SMU1 USO1 IK RFC5 IPO4 CLTC PSMD10 ADSS2 KPNA3 CHORDC1 CCDC47 NUDT5 FARSB SERPINH1 EIF2B1 RPL11 CORO1B EEF1E1 ARHGEF1 RPL34 SEC63 SLC25A13 USP11 GYS1 AGFG1 PSMD4 CPNE3 CTPS1 AIP DYNC1I2 HADH SLK ALDH9A1 DPH5 SAE1 GFM1 MYO6 RAC3 PSMA1 CAPN7 MAGED2 STK4 UQCRC1 HNRNPD RPSA ARHGEF2 CDC20B OXCT1 TRIM25 RPL7 OGFOD1 PSMC2 SLC25A5 CCT8 HSP90AB1 GAPDH ELAVL1 MCCC1 COPB2 ACBD6 ANKFY1 LYPLA1 FAHD1 CYFIP2 TRMT1L FUBP3 EFTUD2 CORO7 PRPSAP2 FKBP8 MRTO4 ADSL SCRIB ATP5MF SMN1 GNAI3 PHF5A IMPA1 DDX39B SRP72 DCTN1 ATP1A1 RECQL EML4 PFN2 SLIRP PARP1 ENO2 LTA4H WDR77 KIF11 KIF20B YWHAE CALM1 EIF2B3 IVNS1ABP CLASP2 ARL2 HNRNPA0 SNRPF HTATSF1 RDH11 MAP1S TUBB2A FUBP1 SNRPD3 ECD RPS19 MT-CO2 ALDH1B1 SEC23B EIF2AK2 RPL9 VPS35 DDX1 DDX6 MYL6 CTBP2 SEH1L RPL10 LIMS1 DPYSL3 LLGL1 LRPPRC HK1 UNC45A TRIM28 PCNA YTHDF2 IPO7 MTREX PPM1A PCID2 PANK4 RTCB SYNCRIP RPL18 RFC3 EIF3I ACAT1 EIF4A1 HNRNPH2 PRIM2 ALDH16A1 PRMT5 NLE1 SEC24C FAF2 HGH1 SSU72 ANXA11 HNRNPH1 PRDX1 MRE11 EIF5 RACK1 FEN1 VIM RPS23 NUBP2 VPS26A ACSL1 PGK1 PELO PPP1CC SCFD1 MAT2A CAD PRDX2 ASNS CCT7 NUP153 GTF3C4 STRAP PARK7 GNL3 COQ8A RNH1 SORD EIF2S2 STXBP1 NME3 ASCC3 UBE2M TMCO1 CDC42 TXNDC9 LSG1 HACL2 PPM1F CPSF3 PAICS RPL23 HNRNPA2B1 SDHA NAA15 VTA1 EXOSC10 RPS15A SDSL WDR82 DNAJC3 IGF2BP1 TRMT61A CHAF1B PKN2 U2AF2 TBK1 LRRC40 CCT6A EIF3L RAB21 UCHL1 NUP85 OGA COPE LAGE3 ACSL3 SLC16A1 RPS6 EPRS1 MT-ATP6 NUP98 DERA ATP5F1A CRABP2 AP1M1 RPL38 SSR1 LASP1 ACAA2 TUBB6 PHKG2 UQCR10 CLPX PGP AP1S2 GALK1 DUSP12 SHMT1 PDE12 ALDH7A1 TUBB4B ATP2A2 FASN AKR7A2 PTPN1 RPL35A PYCR1 USP39 TARS1 TRIM21 TP53RK RPL8 CCT5 MFN2 ACBD3 DDOST IPO11 SBDS ILKAP SFXN3 IFT25 HSPA8 GSTO1 RPS27L SKIC2 USP40 DCTN2 TSFM RTCA ALDH3A2 JUP NONO MAP1B DIAPH1 HK2 SKIC3 CMAS PRKCI PSMC4 KIF1A COPS4 HSD17B4 ATL2 SNRNP200 CANX POLD2 ARF4 PMVK EIF2B4 AKR1B1 PSMD2 DPM1 NUP37 DNAJA2 RCN1 SMCHD1 MIS18A MAD2L1 AARS1 ATP5MK OCRL PDHB QPCTL TRAFD1 GSTM3 EMD RPL14 WDR18 BPNT1 NDRG1 KRT1 NDUFS3 DHX9 PLAA RANBP1 RPL36 WDR1 PPP1CB TTLL12 PYGL HNRNPF MYBBP1A RPN1 C1QBP KPNA2 DSTN RPS14 LARP4 UCK2 MSH6 SRRM2 MEN1 EMILIN3 SHMT2 ESD RPA2 RPL28 ATXN2L TOMM40 NUP133 LMNB1 NUCLEOLIN RARS1 NAA30 NUP205 ADPRS SCYL2 AIFM1 GANAB SLC25A12 NT5DC1 RPL24 CTBP1 CHD1L MLKL RPA3 ACAT2 RPL30 MSLN IDH3B PDCD6 VARS1 XPO1 SUPT16H NDUFS8 FGG PUM1 DNAAF5 AFDN SUPT5H TARDBP PGLS HNRNPA3 PFN1 SSR4 DDX46 SMC4 SAMHD1 TUBB RPS25 THRAP3 AP3S1 AP2B1 DHX38 NCLN NUP107 ARIH1 PFKM RO60 MYH14 SLC2A1 HAT1 ELOB HSP90B1 KIFBP HGS POLR2H MYO5B SUCLA2 HAUS8 CSTF1 CPNE1 PSMD11 PWP2 GLO1 SEC31A FBXO22 PRKDC ATP5PO PWP1 RAB3GAP1 SNX9 DYNC1H1 TMEM263 ATG4B NUP160 PALD1 TOP2A ACTR2 POLR2C H6PD DDX20 TARS2 PRMT1 NDUFA13 ECHDC1 KLC2 SDF4 HADHA STOML2 PCYT2 CUL4A SLC25A4 MTHFD1L RHOG LRRC47 THEM6 FASTKD4 CBS EEF2 HNRNPM CCT2 ABCB9 IDH3A NAA50 XRCC6 CBR1 EXOSC1 RBM14 CIAO1 SF3B1 NDRG3 BLVRA SMC2 SUCLG2 LDHB COPG1 PUS1 LUC7L3 ZYX CASP3 SF3B3 GEMIN5 UBA2 EIF6 AAMP TRMT2A DHX40 AP2M1 AGK DHX15 PDXP RPS2 ACACA UBAP2L HELLS ILF2 USP7 PPP4R3A DDX21 SLC25A1 OAT RPL17 PSMA6 PSMD9 TRIM4 HDDC2 LCMT1 CYC1 CUL4B DLD SUCLG1 RAD50 RPS18 PDHA1 RPL6 GCLM UGDH SCAMP3 EIF4G1 PAPSS1 MND1 CNP DARS1 AKT2 CASP8 EIF4A3 SNRPE CLUH SRP68 UBE3A METTL3 LUC7L2 COPB1 LDHA LONP1 UQCRQ IDH1 COASY CDK9 MRPS35 MRPS21 ETFA PFKFB3 RPS8 RPS20 VDAC3 MTHFD1 PDIA6 TXNDC17 CASP7 SPOUT1 EHD4 CAPN1 CTNNBL1 RPL15 IARS1 ATP5F1B PITRM1 LBR SPTLC1 PGD UQCRC2 PEG10 CHCHD3 GAPVD1 RPS29 ACAD11 PCBP2 PNMA2 PLEKHA5 KCTD12 GTF3C5 AHCY IGF2BP3 PYCR3 AIMP2 GRSF1 HNRNPLL OPA1 NCKAP1 PFKP RIPK1 RPL35 ABCE1 NTPCR FDXR CNDP2 RPS3 EIF2S1 CDIPT C3 CLIC4 CUL3 ABCD3 NDUFA9 EXOSC3 TRIM23 USP15 PPP2R1A NEB ALYREF UCHL5 MCM2 EPB41L3 HSPB1 MATR3 PSMD6 ELP1 PRKAR2B SIM2 VPS29 PKM HSPA9 EEF1D SFXN1 DNAJA1 EXOSC9 PAFAH1B1 GOLPH3 PSMC3 PSMG2 NDUFA10 HUWE1 ABCB10 TRUB1 RPS9 SEC23IP PSMC6 UROD EPPK1 QNG1 FKBP5 PRMT3 ATXN10 USP14 GPSM1 NANS AHSA1 PPP6R1 CPSF1 COPZ1 ARHGDIA NSF CDK1 PSMC1 AARS2 PDCD6IP IDH2 ATP5MG RAB23 TK1 PPP1R12A NEDD8 DNMT1 OTUB1 RPL32 NPLOC4 RPL22 DDX23 HSPD1 NPM1 AK6 ARF5 MTMR6 ABCF2 AAGAB ETFB XRCC5 MYH9 ALDOA ODR4 SND1 RPA1 RCC1 NCAPH LIG3 MCM6 HBS1L MGST3 ALDH2 ZC3HAV1 SART3 SEC61A1 SLC25A21 OXA1L ENO1 CLIC1 TCP1 HDHD5 PRPF19 SUPV3L1 CISD1 GRHPR RPS16 GTF2B OSGEP WDR41 DDX17 ARL1 RAN NAT10 OTUD4
